Paper: PMC8270686 (part 1 of 6)
Source: Rummagene, which extracts columns of genes from supplementary tables. Genes are given as human symbols even where the study used another organism, and not in the table's order.

Column: Table_11.XLSX-2a_gen-genes_developmentally_co-upregualted_in_the_adult_thryoid_AT_comapred_to_embryonic_thyroid_ET_and_adult_non-thyroid_tissues_mix_AM_comapred_to_embryonic_mix_EM
Caption: genes regulated both in the thyroid and non-thyroid tissues in the course of development (**Supplementary Table 11**)  Click here for additional data file
Genes (647): SLC4A11, LY96, TMEM273, TOB1, PEX7, MYO1D, ZMAT3, CD52, CTSD, TMEM220, ITIH5, CASP1, ELOVL7, SEC23B, CCL4, GABARAPL1, P2RY8, FCGR2C, ANXA4, GZMB, TMEM139, PATJ, GZMK, PLEKHA3, DNAJB9, TP53INP2, MAP3K5, EPSTI1, GADD45B, IFI27, CARD16, INAFM2, BTN3A2, SPIDR, TIMP4, CD59, ISG15, STAT1, MBP, TSPAN31, ZDHHC2, LRRK2, DEPTOR, LACC1, VSIR, CSRNP1, PIK3CB, F8, C4A, TC2N, CHRDL1, LPGAT1, CBX7, SYNE3, BIRC3, CREBL2, NT5DC1, DPP7, CFH, FKBP5, RAB29, IL23A, GSPT1, IGK, ARSG, APOL6, CEBPD, TM4SF1, HSPB8, HEXB, DPT, SLC31A2, SERINC3, FPR3, TGFA, TACC1, CYP4V2, RGS5, CD274, CCPG1, TXNIP, SPATA13, C4B_2, CRYAB, SGPP2, CA4, ISCU, ADH1B, FOSB, EGR3, ABCA5, GPR171, ABCG1, REEP5, EVA1C, CST3, TNFRSF14, PSMB9, ST6GALNAC2, CLEC2B, SYPL1, ZHX3, HLA-DRB3, ZNFX1, PLSCR4, CYP2U1, CD53, TSPO, HSD11B1, ESYT2, SORL1, IDO1, CXCL9, NR4A2, FRY, PCGF5, GLS, CYLD, CCL28, SAT1, TRIM22, NAMPT, WDR1, ADRB2, PSMA5, N4BP2L2, BHLHE41, LY75, SERPINB1, UHMK1, PCDHB4, CCL19, JADE2, TAGLN2, CTSB, SLFN11, CDC37L1, PDE4A, ARRDC4, IL18, FBXO9, HLF, CLIC5, SELENOM, GSTT1, TMEM45B, PTGR2, NTN4, COL4A3, CD74, BTG2, ITPR1, DORIP1, TFCP2L1, KLRB1, DAZAP2, C1S, MFAP5, COX17, SYTL4, NR1D2, PIK3IP1, TRIM69, HLA-DQA2, TMEM140, PNPO, MX1, NR4A3, CIB1, SLC17A5, IFITM1, LMOD1, PER3, JCHAIN, CMTM4, STEAP4, FHL5, TAP1, CD14, IMPA1, ST6GAL1, DENND2D, GRAMD2B, SLC44A1, RGS1, ASPA, CYS1, SIAE, IL7R, NOL3, IVD, PRNP, TRADD, CALCOCO2, ATP8B4, HHATL, ABCB1, IL10RA, CD302, ANKHD1-EIF4EBP3, PRDX5, TSPAN8, SAMD9L, SLC14A1, PTPRC, USP53, CD48, HOPX, TAPBPL, SLC1A1, KLHL24, HLA-DRB1, CLU, PTGS2, PLCG2, LRRC2, UMAD1, C3, PEBP4, ACTR3C, GAS6, CLIC2, HIPK3, PER2, RBP7, ZMYM6, ABHD12, SLC66A3, PAPLN, APOL1, EPAS1, HLA-C, LPAR5, LAMP2, FCGR2B, ADI1, AKIP1, MX2, RSAD2, IER3, TEF, S1PR1, HSPA4L, FAM162A, HLA-B, RPS27, IGFBP7, TMTC1, HLA-DMB, AGA, NLK, ADAM28, TYROBP, ATP6V0E2, FMO2, FABP4, PRELP, CCL8, RPS27L, RAMP3, COL4A4, NQO1, ZBTB4, OSBPL3, LGALS3, IPCEF1, XCL2, C3AR1, CCL3L1, MMP28, SPAG1, LARP6, RNASE4, RRM2B, EMP1, BTD, C8orf44-SGK3, NNMT, PLPP1, RETSAT, SDC4, IDH3A, KBTBD3, CSRP1, CYTIP, SLCO2A1, COQ10B, XAF1, GLIS3, TMEM50B, SOD3, ABHD6, GZMH, OAS1, MLPH, TMPRSS3, FCGR3B, LPXN, TPP1, CPT1A, ASAH1, MXRA7, ARHGEF28, MALL, ARAP2, GNA14, RPP25, SYTL3, INSIG1, ARHGDIB, ITPR3, KLF2, KLRD1, RNASE6, RNASET2, GSN, FNBP1, KIAA1671, POPDC2, SAR1B, NCEH1, ABHD11, CHI3L2, HLA-DPB1, SERPINB9, SRGN, KLRC1, GUCY1A1, ATOSA, ITGA1, SETD7, FCGR2A, ABCA8, WBP2, FCGBP, IFI35, EPDR1, TIMP3, C16orf89, RARRES1, GPNMB, F3, PCBP2, OSGIN2, MAL, ECM2, HLA-DPA1, GRAMD1C, AAK1, LY75-CD302, MFSD1, DHRS12, GBP3, GBP4, ANKRD29, CA13, GPX3, CIMAP1B, TPK1, IFIT1, IFITM2, PER1, PURA, MGP, HLA-G, BHLHE40, SOWAHA, RAI2, PLLP, ENPP4, HLA-F, ANKH, GSAP, CAV2, HLA-DMA, IDNK, TFEB, IFI6, RTP4, ITSN2, GSTM3, BST2, CCL5, HOMER2, TNFSF13B, ABCA6, PFKFB2, TMEM59, EZR, PLAAT3, GBP2, CFD, MS4A6A, NLRC5, GBE1, JUNB, ABHD15, SOD2, STX11, MAN1C1, NEDD4L, DBP, RRAGD, HLA-DRB4, KLRC2, KAT2B, C1orf162, MAOB, C16orf54, PPARG, SQSTM1, MIA2, HYCC2, SLAMF8, BORCS8, GIMAP1, MS4A1, APOL3, NR4A1, UAP1L1, CXCL10, ZFP36, CD8A, CTBS, FGL2, CYBRD1, MR1, TAPBP, CDC42SE2, TRIB1, NDRG1, IGIP, CYP4B1, ZMYND12, ITGAM, TMBIM1, HSPB2, S100A6, LRRFIP1, B2M, ATP6V0E1, SLMAP, TMEM9B, DUSP1, SLC25A16, CLIP4, MAN2B2, CCL18, AKR1C3, ANKHD1, HLA-DRB5, ERAP1, TMED10, RASEF, KLF4, FOSL2, AOX1, NACC2, GPAT3, PTPRB, GLUL, TNFSF13, IGFBP6, TMEM165, IP6K3, ALDH1L2, C4B, CD84, ACSL5, CEBPB, FOS, CARD6, HLA-DQA1, CX3CL1, TAGAP, TARP, ANAPC16, FCER1A, NUPR1, SLC35A3, CBR3, LPCAT2, CD2, COX14, CTSS, EVI2A, P2RY14, ADIRF, LTBP2, ACSL1, ZBTB16, HERC5, CCDC28A, ZFAND6, ABCC4, DRAM1, PARP12, THEMIS2, KLF9, ELL2, ARFGEF2, SP100, SGMS2, EGR2, ACOT8, IRF9, PLA1A, TGOLN2, NT5E, CD69, HLA-E, CYSTM1, CCL3L3, C11orf52, CCL3, TPPP, SCN4B, NR3C2, INMT, HSD17B6, EGR1, ARHGAP6, SQOR, SESN1, HLA-A, ITGB2, MGLL, BTNL9, ME1, OSTM1, RERGL, STEAP2, ZBTB20, VWF, WIPI1, BCL2A1, PBXIP1, ITPRID2, HLA-DRA, ACAT1, HBEGF, MAOA, ISG20, MVP, ARF3, CD3D, PLAAT4, BCL6, PRR13, BTN3A3, DBNDD2, PARM1, ZNF655, OSMR, TNFSF12-TNFSF13, FYB1, TEP1, PLA2G4C, RILPL2, MPEG1, APOD, SLC25A45, DMAC2L, COBL, CPEB3, PCIF1, NUP98, SKP1, STOM, CLN5, TSPAN1, HLA-DQB1, TMEM267, CCDC9B, PHLDA2, TOR1AIP1, RBKS, ALDH1A1, TLR3, KIAA0040, PDLIM5, PDP1, PPP2R5C, HERPUD1, CPEB2, GIMAP5, TPST2, HTATIP2, RNF144B, PDK4, KCNQ1, NFKBIA, CTSF, CD47, WARS1, ARHGAP15, LEPROT, FAM199X, RASD1, MYOC, ZDHHC23, NCOR2, SLCO2B1, SAMD9, RRAD, PDP2, EXOSC7, SYNJ2BP-COX16, HCLS1, SLC46A3, TFF3, MARCHF2, LYRM9, CCR2, TAP2, GPR155, TMEM35B, GBP1, HLA-DOA, FTH1, TPRG1L, CDKN1A, CLEC3B, SLAMF7, DDX24, EVI2B, AOC3, PXK, LMO7, TRIP12, DEPP1, SGK3, FOXO1, CHPT1, RNASEL, CHCHD10, XCL1, KICS2, EIF4EBP3, IL15, CFLAR, CREBRF, FBXO33, ACKR1, CSGALNACT1, RHOB, ATF3

Column: Table_11.XLSX-2b_gen-genes_developmentally_co-downregualted_in_the_adult_thryoid_AT_comapred_to_embryonic_thyroid_ET_and_adult_non-thyroid_tissues_mix_AM_comapred_to_embryonic_mix_EM
Caption: genes regulated both in the thyroid and non-thyroid tissues in the course of development (**Supplementary Table 11**)  Click here for additional data file
Genes (842): HBA2, ISL1, L1TD1, GMNN, GTSE1, DPYSL4, COL4A6, NTS, IFT80, HMGA1, ST6GALNAC5, TENM2, KIF14, KIF2C, HJURP, CBLN2, CBX3, APELA, PTX3, PLEKHG4B, NUSAP1, CENPI, CDCA2, ANP32A, TMEM200C, TGIF2, SPIN1, ADAMTS6, HMGB3, CEP55, GXYLT1, DLX2, NCAPH, H4C5, NAALAD2, SPAST, SOX4, HBG2, AADAT, SFPQ, PLAC1, HIC2, CRACD, IGF2, DLX1, SMARCE1, PRND, ROBO2, FZD2, SACK1D, LINGO1, TRMU, LIN28B, KIF20B, FST, PENK, HBE1, NBPF11, ARHGAP28, PCDH18, MAP4K4, PEG10, C5orf34, GYPE, TMSB15A, ATRNL1, DLGAP5, COL4A2, NRP2, FADS1, MYL6B, CENPF, FANCI, HOXA2, ZNF22, ELOVL6, KIRREL1, H4C12, FAM117B, COL1A1, MYF5, CCDC181, H2AC25, SLITRK6, PAFAH1B3, ELFN1, ORC6, CCNJ, ZNF286A, CNTLN, HEPH, IL11RA, H4C14, NTM, EFNB3, GNG2, DCHS1, CCNB1, KPNA2, FAM110B, FSCN1, F2RL2, EBF2, GJC1, CHTF18, RACGAP1, TRIB2, IGFBP2, RBFOX2, ADAMTS3, H4C6, TSPYL5, SLC25A37, COL1A2, HMGB2, PRR11, STK26, CPXM1, GEN1, HOXD4, SGO2, ZWINT, DBF4, NNAT, TCAF1, CDCA7, MKI67, MCM3, FANCM, HAS2, AUTS2, TMEM35A, FIRRM, CHEK1, H4C1, ARK2C, TIMELESS, SERPINH1, ADGRL3, NAP1L1, GLYR1, TK1, CDK4, RSPO3, GPC2, KIF20A, ROBO1, ADAMTS12, CEP135, LPAR4, RUMY4, LRRTM4, CCDC138, ST6GALNAC3, MEX3B, MYOG, HUNK, PSRC1, REEP1, ATAD2, SNRPD1, RUMY2, MEIS2, FBN3, TRIM71, PHOX2B, ZNF93, ZNF738, CDK1, SPOCK3, HS6ST2, POGLUT2, CTHRC1, NES, PLAGL1, BAMBI, ARHGAP11B, ASPM, UNC5D, HMGA2, DCLRE1B, COL11A1, ARMH4, FBXL7, NEIL3, CAMSAP1, MAD2L1, COL26A1, MIS18A, PCDH8, RFC4, HOXB3, CDKN1C, TSHZ2, PCDH7, CDH8, CCDC88A, TOX, LAMA4, H2AX, H4C9, VASH1, PCDHB9, PRRX1, CCDC150, NLGN4X, SULT1E1, VASH2, EFNA4, SRSF12, RCN2, CALU, TMSB15B, MFAP2, CKS1B, FREM1, ZNF43, FBN2, PAX9, TET1, PAPPA, FRMD4A, NSD2, GAS2, ADAMTS18, MYL1, COL6A6, GAP43, SMAD5, FEN1, ETV1, DEPDC1B, CLMP, DACH1, NBEA, FGD1, SLC7A3, BRCA2, MND1, COL5A1, IGF2BP2, MIS18BP1, ST8SIA2, TNMD, RAN, FIGN, DNAJC9, VCAN, SYT1, PTGFRN, ECT2, CCBE1, MTF2, ADAMTS9, EFNA5, TIA1, SPC24, SUPT3H, OLFML3, ADAMTSL1, SNRPA, TNPO1, AURKB, TCEAL7, PIMREG, NCALD, CENPA, DCX, HAPLN1, HBG1, EFNA2, ACTC1, OSR2, BCAT1, WNT2B, THSD7A, GINS2, NRK, FOXG1, MRC2, CLCC1, TPR, E2F5, PRRG3, RRM2, CDCA3, NRM, NAV3, FJX1, SOX12, FAM171A1, PBK, E2F8, ASXL3, NYNRIN, FRMD6, GYPA, MELK, H4C13, TIGD1, TOP2A, LOC102724250, TMEM132A, SKP2, THBS4, GPR161, KDM1A, DKK2, TRIP13, KIF18A, DHFR, NDN, MNS1, APCDD1, CERS6, NSG1, MACROH2A2, COPG2, CDKN3, CENPW, SNAI2, PIF1, FNDC5, NHSL1, GAS2L3, FKBP7, HBQ1, HIF3A, TCF7L1, MEX3A, HEMGN, FREM2, RUMY1, BARD1, MAGED4, LRFN5, TGFBI, CDC7, AHSP, STMN1, NUCKS1, PF4, SH3PXD2A, TUBB2B, DPYSL3, RAD54B, NMU, NXN, EDNRA, ZFP90, DBN1, HBA1, LMNB2, TEAD1, SKIDA1, MEGF10, IL1RAPL1, TTK, SEMA6A, CBX1, RHOJ, CENPH, NASP, ADAMTS15, KIF2A, TUBA1B, H2BC9, H4C16, CRISPLD1, CCNA2, LAMB1, ZNF883, P3H4, PTPRZ1, NEFM, RND3, H4C8, TP53I3, ZNF300, APBA2, HBZ, BUB1, BLM, LMF1, SOX8, MECOM, EBF3, KIF1B, GPR137C, SSBP2, CDC20, COL9A1, TUBB2A, RRM1, ROR1, PSIP1, TYMS, ZFHX4, NETO2, SVBP, HOXD3, TWIST2, SCLT1, LHFPL2, MCM8, CDC45, MCM10, LSM11, MEST, STIL, RPS15A, KLHDC8A, TRIO, CKAP2, COL4A5, KIF11, DOK6, MCM2, NR2F1, BMP5, LSM7, PRIM1, RANBP17, TNFRSF19, LRRC17, HBM, CKAP5, COL12A1, NR2F2, TMEFF1, BRIP1, RPL22L1, TMPO, SPAG5, HNRNPH1, KLF12, POGLUT3, HOXA5, RGS17, LTBP1, NME4, FAT4, ELAVL4, QPRT, NCAPG, ADAMTS2, ANKRD50, LSAMP, KIAA1549, MLLT11, NFATC4, TUBB, TUBA1C, NCAPD2, ZWILCH, RFC3, TSC22D2, CDC25C, PCDH19, TMTC3, TSPAN18, USP1, NDC80, SKA3, AKAP12, FGFR1, SRGAP2, CDH7, SIX4, ZNF804A, FSTL1, FLRT2, MADCAM1, CDK6, MCM5, MN1, MEOX1, MALSU1, NT5DC2, IGDCC3, COL5A2, IPO9, JPT1, ERCC6L, ENAH, CTPS2, JAKMIP2, CEP152, TAFA2, PTPRD, EPHB3, NARF, GLI2, GPX7, DNA2, ZNF618, CIP2A, MYH10, GDF10, CBX5, MYH8, PABPC4L, ZC3HAV1L, SGO1, CENPE, CXCL12, PLEKHA8, CBX2, MDFI, PRSS35, CNMD, EXTL2, SACS, CNTNAP2, PLAG1, CKS2, TRO, H4C3, PDGFRA, AURKA, PSMC3IP, SUV39H2, TWIST1, NUF2, PLK4, SMC2, CKAP2L, CAPN6, CENPU, UBXN7, RMI1, TMEM132C, H2BC11, C18orf54, COL3A1, MAB21L1, MDK, H4C15, ZNF521, CSRP2, MYEF2, ZNF608, SLC35F6, GYPB, RHOBTB3, PPBP, KCNQ2, GINS3, KNTC1, SMC4, DIAPH3, CDH11, KIF4A, PRC1, OIT3, DONSON, EMILIN3, NOG, HNRNPA0, S1PR3, FANCD2, FGF18, FAM171B, KDM5B, BACH2, ZCCHC3, MCAM, WNT5A, XPR1, PRTFDC1, OTUB2, ST6GAL2, RBMX, EMILIN1, INS-IGF2, SBK1, MYL11, KIF26A, CAVIN4, ENC1, BORA, NKAIN4, GPC3, TMEFF2, TACC3, BIRC5, LRRN3, DZIP1, NEK2, IQGAP3, TAF5, KIF18B, BRD3, CRABP2, PURG, SPIN4, PLPPR1, KIF23, CDCA8, FZD8, FBXO11, LOXL2, ADGRA2, HDAC2, RNFT2, MCM7, NBPF1, DPPA4, FBXO5, PGBD1, ENOX1, PANX1, TTC28, ITGA8, MYBL2, SRGAP2C, UNC5C, EPHA7, DDIAS, SNCAIP, TMF1, ZNF711, PCLAF, CACNA1G, CHAF1A, COL2A1, FKBP14, TMEM97, CENPK, BRCC3, TUBB3, CDCA4, UBTD2, COL22A1, NBPF15, PCNA, TGFB2, MSH6, BOC, TUSC3, EXO1, TRIL, FLRT3, RASSF8, UHRF1, LRRN1, POLE2, ASCL1, BUB1B, KLHL13, LMNB1, PCOLCE, NELL1, MARCKS, BCHE, SMARCA4, ACVR2B, UBE2T, EGFL6, LRRC3B, EBF1, C14orf132, CHRNA5, FOXM1, CDC6, MSH2, WSCD1, KNL1, RCC2, EPHB2, DEPDC1, TET3, LYPD1, FBXL13, ALAS2, GNG4, CEP78, PARPBP, ELAVL2, SLC4A1, ZNF423, KANK4, SLC35F1, WASF1, CENPN, HNRNPR, KIF15, TLE1, KCTD12, CNOT6, CACHD1, NEFL, SHOX2, MASTL, CHSY3, CCDC15, SLITRK1, DPP10, BCL11A, GAS1, H3C2, NRXN1, DCBLD2, VAT1L, HMMR, GPC6, UBE2C, SKA2, VANGL2, SESTD1, TROAP, HS2ST1, ZFP69B, RUMY3, IGSF9, RASL11B, IGSF1, TMEM117, GATA3, CYTL1, FAM161A, SNRPF, CENPM, TRIM13, ESPL1, ZFR2, MCM6, SEMA5A, CENPO, MYH3, PBRM1, E2F7, LDLRAD3, KIFC1, CDH10, C1QTNF4, CCNB2, RMI2, IGSF3, RNASEH2A, TBC1D31, STMN2, MYCN, TUBB1, CDH2, CDT1, TRIM24, CLDN6, PGAP1, RBMS1, LOC389831, TRIM59, PDPN, DNMT3A, GINS1, TEAD2, MMP16, OIP5, ZNF326, NXPH2, MAGED4B, SLITRK4, CREB1, PXDN, PIEZO2, IL17B, PTN, POSTN, TNNT1, TNNC2, DTL, TOPBP1, NUDT11, H4C4, EZH2, CREB5, MEIS1, DNMT3B, RHBDL2, SPDL1, IGF2BP3, TPX2, GPX8, IGF2BP1, HELLS, CYP27C1, TCF3, RNF175, CLCN5, CDC25A, ZNF260, EFNB2, POLQ, MCM4, MID1, MBTD1, CDCA5, ADAMTS5, RUNX1T1, EFS, ZSCAN2, SOX11, MAGEL2, ZGRF1, MED28, OGN, MSANTD3-TMEFF1, TP53, RAD51, KLHL41, NCAPG2, FIGNL1, AMPH, FANCL, H4C11, CLGN, TUBA1A, NID2, P3H1, CNTN6, ANLN, MAGED2, RBP1, WDHD1, ORC1, OSR1, H4C2, DLK1, LOXL1, SEMA3A, NREP, GPSM2, PLCXD1, RAD51AP1, COL21A1, PCDHB10, SPC25, IGFBP3, CCDC8, ADAM12, NGFR, TCF7L2

Column: Table_11.XLSX-2c_gen-genes_developmentally_specifically_upregualted_in_the_adult_thryoid_AT_comapred_to_embryonic_thyroid_ET
Caption: genes regulated both in the thyroid and non-thyroid tissues in the course of development (**Supplementary Table 11**)  Click here for additional data file
Genes (199): UQCC5, ARHGEF12, FAM81B, NAV2, INPP5J, LRP1B, SNX2, FARP1, SLC12A8, SLC35B3, PDE10A, B3GNT9, CHD2, ZMAT1, ARG2, TMEM132B, PMPCB, TNFRSF11B, KCNK2, BICDL1, STK32A, HSPA12A, APOLD1, HKDC1, ANKRD20A1, IGH, CIART, RADX, PDE11A, RAG2, DLG2, LRP8, CCN2, DNAI7, CCDC102B, RPS6KA6, HK1, FGG, EFCAB13, ZNF148, EFHC2, PARP8, FBXL16, CALCA, RGS8, C4orf46, KLRG2, ANXA1, IFI44L, CDC27, GCC2, NALCN, TSHR, DOCK11, UACA, LRRC15, ZMAT4, HSPBAP1, IQCH, CLIC6, ZNF750, ZNF226, CDR2, GNAS, NALF2, BMP2, DMRT3, SELENOP, GABRB3, MPZL2, SDC2, MIOX, MRPS6, COX20, IGFBPL1, CDH16, CST6, CLIC3, EPB41L5, MT1F, KMT2A, ERBB4, CFAP91, MT1G, TG, TSGA10, PRAG1, ZC3H14, MARCHF1, PTK2, CYP24A1, CRYGN, PLA2R1, CFAP70, SLC26A7, SHISA2, ATP6V1D, IFTAP, CISD3, CORO6, LIX1, HSD17B14, ART4, PDGFD, DIRAS3, ABTB3, ST7, AGTR1, ESR1, WSCD2, SCARA5, IYD, ID1, ZBED2, JUN, HBP1, PLN, MIA3, ZCCHC7, NF1, NPY1R, SERTM1, SERPINB6, SNRPN, PCOLCE2, USP54, RPL15, LONRF1, TMEM178B, MXI1, SLC25A15, DGKI, CCDC80, SLC5A3, MT1H, CCDC85A, PLA2G7, PTPN4, MMRN1, ADGRF1, GPM6A, CTTN, ANXA9, SYNDIG1, EPC1, CCNL1, LRP2, ANO5, CEP95, MRPL32, PRKX, MBNL2, SMAD9, NTRK2, CCN1, LIPI, PUS10, LIN7A, CLEC7A, ID3, ANKRD28, ASXL1, ID4, DDX43, EPHA5, SCNN1A, STC1, NUAK2, CLDN8, ECRG4, AKAP9, PKHD1L1, UTRN, CCDC50, COLEC11, FBXO7, DIO1, SGCD, SPMIP8, FOXQ1, S100A13, RBMS3, BMP7, OMD, PAK3, ACSS3, ZFAND5, UPF3A, DAPL1, AFAP1L2, IPO11, OCA2, MBD2, EML5, WDR41, TFRC, SDCCAG8, TCEAL2, TPO

Column: Table_11.XLSX-2d_gen-genes_developmentally_specifically_downregualted_in_the_adult_thryoid_AT_comapred_to_embryonic_thyroid_ET
Caption: genes regulated both in the thyroid and non-thyroid tissues in the course of development (**Supplementary Table 11**)  Click here for additional data file
Genes (143): PIGX, SUSD5, SUSD4, EHMT1, CHRNA9, DDX39A, MED24, RNF24, TEX30, MTMR11, FOXN1, STK38, GCM2, APOBEC3B, DNAJC12, UNC13C, SOX17, FBXL20, SRPX, VSIG10L, SRGAP2B, RLN2, SSX1, ZNF367, TPGS2, SAC3D1, CASP6, TNFSF15, CHRNA3, DOK4, DCAF12L1, EGLN3, PRPF19, ZACN, FREM3, DSN1, TMEM158, RET, RGL3, SCGB3A2, MAD1L1, DSC2, ACOT7, SRD5A1, GPC1, C5orf24, CPNE2, PIWIL1, TCF24, SEMA4C, BPHL, GNAL, CA5B, WASF2, ZNF850, PXMP2, FBXO17, IDH2, GPR37, ADAM19, ITGA2, B4GALT5, APLNR, NEFH, FOLH1, PDSS1, OTULINL, CNTNAP3B, DEPDC7, CGN, CFAP20DC, SLC10A4, RAB15, NFE2L3, SLC22A3, B4GALT1, YPEL1, ATP11A, DCAF7, NDE1, CEACAM6, MAD2L2, SMTNL2, ITPRIPL1, TIPE1, KRABD2, ZXDC, GLIPR2, NPIPB6, MRGBP, TUBG1, PDAP1, MSL1, SMAGP, CHRM2, PCDH20, GRP, EIF4E2, AVEN, MYDGF, TMA16, PDIA3, B3GNT7, NPM3, PRELID3A, CCDC127, SOX7, PCDHB2, NRXN3, ARL15, PRKAR2B, ARRB1, RAC3, CLN8, GLRB, CCDC134, CHST9, SHC4, IFT22, NOC2L, EPN3, ERP27, MAGOH, SPON1, BAX, FGF12, HENMT1, NPIPB3, FAHD1, NPIPB8, GAREM1, C12orf75, CHST6, PSMC3, TFPI2, INAVA, MIDEAS, SCRIB, GREB1, COQ2, SH3RF3, B4GALT6, RIBC2

Column: Table_6.docx-1-Unnamed_0
Caption: Top 20 protein coding genes coregulated in adult and embryonic thyroid are presented in **Supplementary Table 6**  Click here for additional data file
Genes (19): PPP1R14C, DUOX2, NKX2-1, FOXE1, TPO, IYD, LIPG, MUC15, CLIC3, DIO2, AQP4, TG, ZBED2, EPCAM, KLHL14, C16orf89, TSHR, SLC26A4, SLC26A7

Column: Table_6.docx-2-Unnamed_0
Caption: Top 20 protein coding genes coregulated in adult and embryonic thyroid are presented in **Supplementary Table 6**  Click here for additional data file
Genes (19): TOX3, TF, GSTA2, SPINK1, SCD, SERPINA1, SPTAN1, CFL1, ALDOB, RBP4, ARHGEF7, TRAPPC1, RBM6, PKM, EPHX1, NEFL, STMN2, ZIC1, HMGCS2

Column: Table_6.docx-4-Unnamed_0
Caption: Top 20 protein coding genes coregulated in adult and embryonic thyroid are presented in **Supplementary Table 6**  Click here for additional data file
Genes (20): EPHA3, RBMS3, IGFBPL1, BHLHE41, CRABP1, ART4, SERTM1, CLIC2, CRYBG3, LRP8, SUCNR1, RNF128, PDE10A, OMD, DMRT3, MT1F, SCUBE3, NEBL, MPPED2, DGKI

Column: Table_6.docx-5-Unnamed_0
Caption: Top 20 protein coding genes coregulated in adult and embryonic thyroid are presented in **Supplementary Table 6**  Click here for additional data file
Genes (19): PPP1R14A, IL32, RASSF3, IDH2, PIGR, AZGP1, ST6GALNAC1, PPP1R1B, PLA2G2A, OLFM4, LCN2, UHRF1, GPX2, MBP, TPSB2, DNAJC12, GDA, SACK1D, G0S2

Column: Table_6.docx-7-Unnamed_0
Caption: Top 20 protein coding genes coregulated in adult and embryonic thyroid are presented in **Supplementary Table 6**  Click here for additional data file
Genes (20): CYP4X1, ATP11A, CHRNA9, OLFM3, KCNK5, PCDH20, NPFFR2, SLC22A3, GCM2, LUZP1, SLC15A2, TNFRSF11A, BLNK, FREM3, CEACAM6, SAMHD1, PERP, PSMB8, GPR160, MAP4

Column: Table_6.docx-8-Unnamed_0
Caption: Top 20 protein coding genes coregulated in adult and embryonic thyroid are presented in **Supplementary Table 6**  Click here for additional data file
Genes (20): EPYC, CYP3A7, GSTA1, RPL27A, SERPIND1, HOXC6, CPS1, SHOX2, KNG1, CRYBA1, CPB2, RPS11, APOB, APOH, AFP, H3-3A, ADH1A, AMBP, AHSG, LHX2

Column: Table_10.XLSX-1a_gen-genes_co-upregulated_in_the_adult_AT_and_embryonic_thyroid_ET
Caption: in adult and embryonic thyroids while the number of oppositely regulated genes was low (**Supplementary Table 10**)  Click here for additional data file
Genes (1578): GCNT1, ZHX1, ATXN7L3B, ZDHHC23, PHLDA1, ZNF569, MMRN1, FNDC1, EVI5, CA13, SERP1, PPID, BRMS1L, RSPRY1, RIF1, B9D1, TMEM37, ZBED8L, CSDE1, ZSCAN31, ATP1A1, GKAP1, TNNI3K, KCTD14, RUFY3, ADAM9, ZNF605, ZNF684, RUFY2, PLAC9, OTOS, GOLGA8F, ZNF599, WASF2, ENY2, MATN2, STXBP3, RASSF6, PROX1, PXK, SRSF6, USP16, FBXL3, ZNF709, METTL4, FTCDNL1, PPIL6, LPGAT1, CLDN7, SGK3, ATL2, DOCK9, ZMYM5, CDC50A, SYK, FBXL17, AGA, RBM39, TMX3, RNF13, AKIP1, SAMD13, CDC42SE2, BEND7, ITGB1, KDF1, ABRAXAS1, ICE2, TMED7, GIMAP7, NUFIP2, C8orf44-SGK3, ZNF420, ARHGEF5, HCFC2, SETSIP, BDP1, ZBTB10, CPNE3, SENP6, CCDC110, FMR1, SLC26A4, DUOXA1, MFSD6, CTNNB1, ZNF224, ERG, FGFR1OP2, SYNJ2BP, SCNN1G, CHD4, HECW2, IL33, COG6, TAF1A, SPOPL, TERF1, ZNF655, LRRC70, USP51, SAMD5, ATP8A1, DIO2, GOLGA8N, CTBS, MED14, NIPBL, ARHGAP24, IFT25, RAPGEF4, FZD8, C4orf33, PRKCH, ZNF230, SLAIN2, ZNF585B, PRR5-ARHGAP8, ITPR1, PHC3, ZNF217, MTM1, PPIP5K2, HIVEP3, RPE, ZBED2, SP100, PSMC2, PTPN4, SYNE2, MOB1B, WBP4, MRO, TMEM123, LIMS1, SEC63, ZNF45, BIVM, TRIM4, DEPTOR, ZNF780A, WDSUB1, SDC2, C8orf48, GSTP1, GOLGA8B, PLSCR4, LPCAT2, C11orf52, ZNF567, TRAPPC13, ANAPC10, NID2, SLC25A27, EPC1, PLAA, GOLIM4, ESYT3, GOLM2, CREBL2, GPR180, ATL3, CTDSPL2, HSPA5, DCUN1D1, SLC5A3, MKLN1, RASEF, LGMN, CAPZA2, NEDD1, LY75, PHKB, SLFN5, CHPT1, LSM5, RRP15, NUTF2, PDCD4, TET2, SMARCE1, MIB1, IKZF5, SRSF10, IFI16, TBL1XR1, CXADR, DARS1, OSBPL3, VWDE, ITCH, BMP7, LARP6, ZNF311, GPX3, PDK4, C4orf46, ZNF114, PPIL4, ALG13, SYNCRIP, AASS, DCDC2, HIRA, RBM41, BLOC1S6, COMMD2, DHFR, NPHP3, KMT2C, ZNF736, FAM167A, HIBCH, GINM1, FBXO33, ILDR1, FHDC1, TNFSF10, CMTR2, MAGT1, MFSD8, SOS2, PALLD, GNG12, ANKRD12, TRMT1L, TBX3, CTH, IPO11, NPNT, BMPR2, YWHAB, ASF1A, PGRMC2, SDF2L1, ZNF765, TBC1D4, CREG1, ZNF614, B4GALT1, OSBPL1A, PGF, IYD, SMARCC1, C16orf46, CRIP1, APOOL, ZNG1F, SH3RF1, SNX13, TXNL1, TOM1L1, EMB, SPTLC3, CLTRN, ATP2C1, TMEM245, ERAP1, PTPN21, SMIM30, PKNOX1, CLIP4, CERT1, RCBTB1, AFAP1L2, UNC5C, SCGB2A1, ENPP5, ZNF468, BORCS7, CFLAR, E2F3, CHD9, AZI2, ZBTB38, TSLIG3B, GPD2, SYTL4, SHANK2, FOCAD, FBXO4, ZFYVE16, KCMF1, SETD9, ATP13A3, TLR4, TFF3, TTC8, PDE8B, CCPG1, UBE2Q2, SBNO1, MAGI1, TRPC1, SAV1, HS2ST1, PPIG, SLC41A2, HECTD1, HSPB2, NEK4, DNMT3A, ELMOD2, TASOR, ZBTB44, LCLAT1, NDUFB2, TMEM35B, AP4S1, RGL3, BTC, NCK1, UTP25, THAP5, IRAK1BP1, MAP9, POLR1F, CCNYL1, RNPC3, TAX1BP1, FAM13A, TMEM125, TULP4, FBXL5, CPEB4, M6PR, TM2D1, SCPEP1, CYRIA, PPFIBP1, RNASEH2B, RBM18, BAGE5, PLOD2, NKX2-1, OPN3, POGLUT3, ZNG1B, METTL14, PAPOLG, DUSP14, DIDO1, TRAPPC11, KLHL24, FCGBP, FBXO11, HOOK1, SMC3, ZNF616, RAB21, TCAF1, PRR5, USP1, SMIM10L2A, ACBD5, PABPC5, RAB23, PLEK2, ZNF596, AVPR1A, SASH1, PARP14, VANGL1, KBTBD7, CARNMT1, VCPIP1, RFX7, KRABD5, HAUS6, MAT2A, NR1D2, PLA2G12A, TMEM106B, CCDC126, CLCNKB, RXYLT1, SEC62, TPST2, ERGIC2, ZNF92, TRMT9B, ADAM17, BCAP29, CEBPZ, NOL7, SFR1, TRPC6, GLIS3, RGS5, AEBP2, PLCB4, DUOXA2, ACOX2, NT5DC1, JCAD, NAV2, CEP70, RGS17, TMEM128, BBS7, BSPRY, PDIA4, ZNF93, ATP13A4, ZNF254, CCSER2, MESD, LRP11, EMCN, TRMT10A, RIOX2, ELK3, KIN, NUP62CL, MAK16, PPP1R2, NPHP1, ABHD5, ATP6AP2, ALG10B, STXBP5L, TG, TMED4, APLP2, IGF2BP3, FUBP3, CFAP70, CANX, TGFBR2, DCBLD2, NXT2, KCTD18, EMC2, RALGAPA1, SLC12A8, NLK, SCLT1, SLFN12, AP1S3, CARF, IFT80, DMAC1, LIMK2, SH3YL1, PLA2R1, SLC33A1, BPTF, RBM25, RYR2, RNF180, KCNQ5, ITIH5, NEDD8-MDP1, PIGA, ARHGAP31, KDM1B, DYNLT3, ZFAND1, ITSN2, ZNF33B, RNF170, PCYOX1, ARL5A, FAM91A1, EHD4, WBP1L, VLDLR, ISM1, PDIA3, HSD17B8, TPMT, CYTH3, APPL1, GIMAP8, FBXO9, PRKCI, FANK1, MID2, NRP1, HAS3, EXOC8, SLC25A36, UMAD1, MAN1C1, S100A14, PAWR, B3GALNT1, EEF1AKMT2, MARVELD2, PTER, MUC15, DNAJB9, RAPH1, ZC3H12C, BRD7, ELAPOR2, TEX9, FAM120AOS, CAMSAP2, UBE3D, GTF2H1, CELSR1, HLA-DMB, PPL, CCDC91, METTL15, FOXE1, HHAT, ERC1, GPATCH2, SGMS2, PCBD2, CETN3, NADK2, SEMA3D, ERLIN2, MIS18BP1, RBM47, SESN3, GPR83, STXBP4, ABHD13, PWWP3B, IL7, MTHFD2L, RAB8B, ELOVL7, DYNC1LI2, ARHGAP8, TMED2, ZNF14, LYRM2, CPAP, RSPH3, VEZT, SLK, TPO, CCDC170, ZBED6, FAM110C, SLC19A2, NEDD9, MYO10, BMPR1A, PAPLN, MAL2, FAM162B, DRC11, CCDC88A, VAMP8, TOP1, GALNT12, HOPX, COL8A1, ARAP2, GALNT3, ZBTB7C, KCTD3, ZNF326, ABRAXAS2, FBXO8, FDX1, ECSCR, ZNF273, EPHX4, CTBP2, POLI, CROT, TMEM87A, UFM1, CDC50B, CPE, LRIF1, AGL, COMMD8, ZNF280B, ADAMTS5, SLC30A7, KLHL8, PCGF5, CD302, PNPLA4, TM9SF3, TMEM144, BAGE4, SPRED1, TRIM61, MIS12, ELAC1, DPY19L4, PRSS16, PRDM11, DDX60, PARM1, OSTF1, ARMCX5, SPRING1, LRP2, LRIG3, FRMD4B, ARSD, NUDT16, EFEMP1, DCTD, LRRC2, CLDN23, GNA14, MED13L, ZNG1A, ARHGAP6, DCAF13, ZNF75D, NBDY, CCAR1, SEC23IP, ARL1, SLU7, ZNF268, PTH, ZDHHC2, MOSPD2, HMGN5, NEK1, API5, ZNF347, TSPAN12, ADAM10, TMEM267, OVOL2, BBS12, TMEM243, ZNF506, STRN3, NUDT12, DDX6, GSAP, CD9, DCPH1, PRPF6, RRAS2, ZNF782, NTRK2, TSHR, MDP1, ZCCHC9, SLC35D2, CHMP2B, CAV1, AIMP1, PHEX, TRAK1, MBIP, ZNF345, NBN, PHACTR2, USP38, SETDB2, MACO1, RBM7, GFRA2, YIPF5, RAB12, ADAMTS3, WWTR1, PAX8, UFL1, HEXB, IFT22, REST, STON2, ZNF587, MISO1, TMEM67, CDC42SE1, HS6ST3, DMXL1, SREK1, ATF1, ESRRG, CEP57, KLF5, MDFIC, IFT56, ATRX, TMCC3, FAM199X, TNFAIP8, EIF5, NUDCD1, RFTN1, ITPRIPL2, SLC30A5, JKAMP, ATG5, ZNF197, ANKRD11, KCTD6, SPX, NSMCE4A, BLZF1, SPINT2, PIK3CB, EFR3A, SUMF1, C1orf174, TIFA, MYO5C, PRDM5, PDGFA, KANSL1L, MNS1, ANKRD28, WDR36, TRIB1, APMAP, LAMP2, MOCS2, ARID1B, IVD, RAB29, SNX2, LTBP2, GXYLT1, FABP4, ZDBF2, PLEKHH2, TMX1, CUL5, DDX3X, ANXA3, FOXO1, DUOX2, ENOSF1, SLC39A11, FAM204A, TWSG1, CEP295, TFAM, CDC14B, SLC2A10, TRIM5, LIPG, ZNF214, PRTG, SMIM10, BRWD3, MED4, ANGPT1, AQP4, RSF1, F2RL1, TNPO1, HDGFL3, ERMP1, BTG3, DRC8, EID1, RBM26, CCDC186, LNX1, CTNNAL1, THUMPD3, TOB1, NPAT, ZBTB2, PDGFC, CENPQ, ACVR1, TOR1AIP1, TMT1A, RRM2B, CMTM6, HYCC2, ZNF594, SNTB1, LIMA1, NANOS1, ZCCHC7, TMED7-TICAM2, INIP, ANKDD1A, SDAD1, CENPS-CORT, ST6GALNAC3, ETAA1, FBXO3, ELL3, PNPLA8, ATRN, ADGRL4, ZNF879, NCKAP1, MTR, ID4, KDR, POC1B, KLHL14, LRRC34, NFAT5, ATP10D, CXorf38, FAM76A, HHEX, MYH10, MGST1, ZC3H14, BAGE3, SPMIP4, PRDM16, CLK4, CENPS, PBRM1, SLC44A1, CLDN8, EXT1, ZNF253, ATP6V1C1, TVP23B, HINT3, SNX16, ZNF148, JADE1, GABPA, TIMP3, MIX23, PRKCQ, THOC2, TMEM263, IMPACT, SMC6, REEP5, PDIK1L, ARHGAP18, CLN5, SKIDA1, TMEM87B, DMKN, UTP23, LY75-CD302, SPRTN, KRT7, IL6ST, MIGA1, TGS1, ZNF112, TICAM2, IFI6, BROX, ARMC8, ZNF566, TMEM107, ZNF107, ARRDC3, PM20D2, PLA2G7, NFKBIZ, PKN2, BDH2, RPAP3, ZNF555, CORT, DNAJC10, CPQ, PURA, MAP3K2, TSHZ2, GALNT7, RWDD3, DNAJB11, CDC27, RBM12B, RPL37, CHML, HOOK3, TTC17, TOGARAM1, ZNF22, YTHDC1, VSIG2, ABHD12, GPALPP1, RIOK2, WNT5A, THAP6, MORN2, EAF1, PKHD1L1, ZDHHC15, EZR, FRMD3, NSUN7, SYNE4, NAB1, SACK1B, ABI3BP, PRKAA1, ZBTB6, FXR1, DHFR2, SHE, PNRC2, MAP4K5, IFT70A, SUDS3, TMF1, TPD52, TMC4, GALNT18, IGFBP7, MANEA, CEP89, ELF1, ZNF430, ZBTB1, AP3D1, SLC20A2, INAFM2, CLUL1, CFAP97, IKZF2, ABLIM2, ZNF547, KPNA5, LMO7, SLC4A4, VPS13C, LRBA, KRIT1, DNAJC21, GPR27, ZNF281, TBC1D32, SSPN, IL15, PDE1A, DNAJB14, PODXL, WDR11, PTP4A2, COL23A1, UTP20, MTARC2, NPC2, FBXO5, MTHFR, DPY19L2, C16orf89, RAB25, ZNF431, CWH43, PPIC, BAG5, FAIM, SPAG16, KIF21A, SSR1, CD164, NEMF, FLT1, RIMKLB, WDR72, PSMA5, MAN2B2, SNX25, CHM, TSTD1, PCM1, CWC27, HBS1L, PSMA2, EPM2AIP1, MEF2A, SACM1L, ALDH9A1, ZNF37A, RB1, CNST, THRAP3, LIPT1, FNDC3B, METTL21A, ZNF763, DNAI7, PYURF, FAS, NUS1, TES, DCAF10, PRMT3, C1GALT1, HFE, SNX5, PHF11, TRIM52, ZNF396, GAPVD1, SPTY2D1, FHL1, TCF25, PEX3, FZD1, TMEM135, ETNK1, MYLIP, SMARCA2, CSPP1, CD2AP, CPD, HSP90B1, NME5, C7orf25, KRR1, IFT38, SYNJ2BP-COX16, TMEM14B, KMT2E, ALG5, SKI, MOB1A, KCNAB1, FPGT, SLC10A7, ZNF721, ZNF667, KTN1, RECQL, DDX20, ZMYM6, IRAK3, PPP3R1, IFT74, KCNJ16, SGMS1, CALCA, PARP8, FZD6, CMTM8, YTHDC2, LUC7L3, IFNGR1, RBAK, TAS2R14, ATF6, ZNF91, SWAP70, TMEM43, RABL3, THUMPD1, PRXL2C, ANKRD13C, G2E3, EML1, PIAS2, VEGFA, ALDH1A1, TUBD1, LIFR, ADGRF5, LRRN3, GBP3, NR3C2, ZMYND11, USF1, TMEM231, PLAAT1, TMEM17, ZNF571, TRIM23, ARHGAP5, DNAJC15, CYB561, TTC3, KRCC1, CYBRD1, ZDHHC13, KDSR, ALG10, KIF18A, TIGD2, PFKFB2, SLC38A6, NMI, MED29, PEX1, RNASEL, RB1CC1, RBBP5, GCLM, VPS41, KIF13A, SSX2IP, CDH1, DIS3, KCNJ15, METTL25, RAB27A, MPP7, HFM1, TFCP2L1, CUL2, EOGT, SORBS2, ZNF182, GTF3C3, TBC1D1, SPARCL1, SPEF2, GALNT1, MSI2, FAR1, IRS1, ZNF680, ZXDA, LPAR6, MLLT3, LIN7C, MPZL2, PPIB, ZNF257, USP46, LIMS4, PABIR1, LYRM7, MBOAT1, USP49, AHR, CTSZ, CIMAP3, PTMA, GDF10, NUP50, PRELID3B, PIK3C2A, ST3GAL1, PTGR2, NSMCE3, PBDC1, BOD1L1, CCDC102B, ZZZ3, VSIG10, ITPRID2, IREB2, GRAMD2B, AFF1, SECISBP2L, GLCCI1, RBPMS, CTSB, KPNB1, GPRC5A, VAPB, EIF4E3, STARD13, KCNE4, ZNF441, ARL13B, DNAAF2, PGBD3, IGFBP5, DHX29, MAP3K8, MPHOSPH8, STXBP6, ZNF302, WEE1, SALL1, AHCYL2, PRR15L, CDS1, ORAI2, KIAA1217, SLC35B3, CAPSL, HNRNPL, ELF2, NDUFA5, ADGRD1, ANO1, NAA15, LEKR1, ODF2L, CCDC146, NFIB, ANGPTL1, ZBTB42, CEP162, WASL, DNAAF4, UST, FNDC3A, CYB5D1, ALYREF, USP37, NECTIN3, MTAP, EPB41L5, SLC43A3, ZNF654, AMFR, SNX14, IKBIP, GLIPR1, SVIP, RHEB, MYO6, AP1AR, METAP2, ZNF682, GOLGA8G, RCHY1, KHDRBS2, SIAH1, PNISR, SREK1IP1, PRRC2C, MED7, NEK7, PEX11A, MON1B, CAAP1, MLEC, STX17, PHKA1, UBL3, MRPL40, IFT57, SPATA6, CDC37L1, GASK1B, ZNF417, PROM2, METTL18, TMEM64, PHF3, EIF5B, BBX, PRDM1, TMEM204, ZNF823, NAIP, EXOC5, TMTC3, ZNF267, BBS4, LATS1, GPAT3, ZNF165, SETD2, PIGY, JAK1, TDRP, MCFD2, FUCA1, ARFGEF2, UACA, TM6SF1, AGGF1, TPR, ZBTB41, ZC3HAV1L, GRHL2, TEAD1, DENND1B, KIAA1671, RORA, SUSD5, NOAZFP, LRRC1, CLDN3, TOPORS, PALS1, EPB41L4B, MGP, CAPN7, PIGK, MYO5B, UTP3, MTIF2, ZNF350, NFE2L2, DNAJC3, ZNF184, BCLAF1, PEBP1, SS18, QNG1, DEK, VSTM4, RYK, PTEN, RASGRP3, SLC9A7, GCA, PLS1, TRIM58, DUSP6, FGF7, RDX, TTC12, TBX22, HIBADH, CREBZF, DCAF17, CISD2, TMEM38B, RNF6, UBR3, POT1, PTPRJ, ARRDC4, NUP58, TMA16, KY, MAOA, SMC2, PPP1R12A, ATG4C, ASPH, RESF1, BANK1, ERCC6, RAB38, ERO1B, ESF1, MAN2A1, DENND4A, CYP39A1, OCLN, GBP1, CTSO, DNAI4, GCSH, UBXN4, LAMC2, PPP1R14C, ASXL2, NT5C2, ESCO1, MANF, FBLN7, CDADC1, CCL21, EBAG9, PI4K2B, ASAH1, RGS16, PKP4, RBBP8, MAP3K1, TXNDC9, CFAP46, TC2N, TAF1D, LYSMD3, KRT8, IFIH1, MBNL1, NUCB2, MITD1, RPS6KA6, CEP290, TIA1, SACK1H, PTPN2, ZBTB35, LCA5, ATF2, USP48, ZFX, ATP1B1, MORC4, ATP8B1, CALCRL, ATE1, RBM43, TIGD7, HAUS3, ATMIN, SNAPC1, BRAP, CNTN6, USP53, PDGFRL, CHUK, FER, RILPL2, ZNF658, RLIG1, RSRC1, ESRP1, ZNF626, NIPSNAP2, PRRG4, PPFIBP2, GLT8D1, TLK1, PLEKHA3, SLC35F5, ZNF718, SGO2, SCAMP1, ZNF518A, APOL6, EEA1, PLS3, WDFY1, REL, CCND1, C6orf132, SMAD4, MINDY2, CLOCK, HOMER1, LCORL, INTS6, ADK, C5orf24, ATP5PB, TMEM184C, RRAGB, FILIP1, ITGAV, ANK3, ENTREP1, SDSL, PRPF39, PRKD1, CCDC9B, ZNF180, CLIP1, ZNF770, CNTN4, PLPP3, RASSF9, DNAJC22, MR1, RWDD2A, KCNQ1, RCAN3, SKIC3, SNRPN, GPATCH2L, KIT, LAYN, EPCAM, SWI5, ZNF260, MBD2, SLCO3A1, EML6, ATOSA, SLC35A3, ABLIM1, OMA1, SCAF11, PEX13, FMNL2, VPS54, GNAQ, TCFL5, CPXM1, AMY2B, PYROXD1, AKAP13, SEC24D, SLC30A1, EIF1AX, NSRP1, MAN1A2, DBT, SERBP1, PDCD2, UBE2W, RSU1, BRCC3, GPAM, DYNC2LI1, EIF2S3, MTARC1, ARHGAP12, TMEM129, TRIM34, FZD5, CFAP69, THAP1, MDH1B, RWDD4, SBDS, BCL2, GOLGA8A, PABPC4L, ARGLU1, PXMP4, SOCS6, SIAE, SLFN11, CCDC30, CDCP1, STT3A, CAVIN2, SLC17A5, ZNG1E, DSG2, PTPRM, ZNF223, PUS7, ACADL, AASDH, PARD6B, IQGAP1, FREM2, SLC26A7, RAD17, EIF4E, MED18, ST6GAL2, SLC9A1, SLC25A46, UGGT2, IRS4, FBXL4, RRN3, KIAA0232, FAM161A, CPPED1, CSGALNACT1, SORD, ZFR, MAP4K3, GRB14, PER3, GNG11, PDE6B, PLEKHH1, EXOC6, SMARCA5, MAP7, CHMP4C, CLIC3, TRIM6-TRIM34, TAF1B, ORMDL1, TM4SF18, ALKBH8, ZNF140, TRAPPC6B, POSTN, KIF16B, ENPP4, ACAP2, CD24, ZNF738, SMU1, THNSL1, BUB3, CLDN4, TMEM50B, CREBRF, PYGO1, KLF9, WWC1, AGO3, ARFGAP3, ZNF800, ZC3H7A, BRWD1, PARP11, SIKE1, LZTFL1, CBR4, RNF144B, KDM6A, ITGA9, SMAD2, VEGFC, TBC1D8B, DUOX1
